Paper: PMC7026959
Gene lists read by software from the paper's tables and supplementary files (Rummagene). Names were converted to human gene symbols, whatever the organism studied; row order is not kept.

Column: 13756_2020_696_MOESM1_ESM.xlsx-Table_S1-Fly
Caption: carriage of different antimicrobial resistance genes such as blaCTX-M-15, aac [3]-IIa, and tet(A)/(B) (Table **S1**)  Additional file 1: Table S1. Results based on whole genome sequence analysis. Abbreviations: BLA: beta-lactams (incl. ampicillin, piperacillin, cefuroxime, cefpodoxime, cefotaxime, ceftazidime); GEN: gentamicin; CIP: ciprofloxacin/moxifloxacin; SXT: sulfamethoxazole-trimethoprim; TET: tetracycline; ST: sequence type; resistance, virulence and plasmid genes are based on the abricate (https://github.com/tseemann/abricate) abbreviations using the databases Resfinder, ARG-ANNOT, CARD, NCBI Bacterial Antimicrobial Resistance Reference Gene Database, PlasmidFinder, VFDB, and Ecoli_VF
Genes (9): MAMLD1, F11, F8, F10, F5, ATP5PF, F12, F7, F9
